Paper: PMC7146755
Gene lists read by software from the paper's tables and supplementary files (Rummagene). Names were converted to human gene symbols, whatever the organism studied; row order is not kept.

Column: cb9b00963_si_003.xlsx-Figure_3_all_values-Unnamed_0; cb9b00963_si_003.xlsx-Figure_3A_t-test_volcano-Unnamed_0; cb9b00963_si_003.xlsx-Figure_3B_t-test_volcano-Unnamed_0; cb9b00963_si_003.xlsx-Figure_3C_t-test_volcano-Unnamed_0; cb9b00963_si_003.xlsx-Figure_3D_t-test_volcano-Unnamed_0
Caption: cb9b00963_si_003.xlsx
Genes (1018): AARS1 ABCD3 ABCE1 ACAA2 ACACA ACADM ACADVL ACAT1 ACAT2 ACIN1 ACLY ACO2 ACOT13 ACOX1 ACP1 ACSS2 ACTN1 ACTN4 ACTR2 ACTR3 ADAR ADH5 ADISSP ADK ADRM1 ADSS2 AFDN AFG3L2 AHCY AHNAK AHSA1 AIMP1 AIMP2 AK2 AK4 AKAP7 AKR1A1 AKR1B1 AKR1C2 AKR1D1 ALDH16A1 ALDH18A1 ALDH1A1 ALDH1A3 ALDH2 ALDH3A2 ALDH4A1 ALDH7A1 ALDH9A1 ALDOA ALDOC ANP32A ANXA1 ANXA11 ANXA3 ANXA4 ANXA5 ANXA7 AP1B1 AP1G1 AP2A1 AP2B1 AP2M1 APEX1 API5 APMAP APRT ARCN1 ARF4 ARF5 ARFGAP3 ARGLU1 ARHGDIA ARHGDIB ARL6IP5 ARPC1B ARPC2 ARPC3 ARPC4 ARPC5 ASNS ASS1 ATIC ATL2 ATL3 ATP1A1 ATP1B1 ATP2A2 ATP5F1A ATP5F1B ATP5F1C ATP5MK ATP5PB ATP5PO ATP6V1A ATP6V1B2 ATP6V1C1 ATP6V1H AZGP1 B2M BCAP31 BCLAF1 BLVRA BLVRB BOLA2 BPNT1 BROX BUB3 BUD31 BZW2 C11orf98 C6orf47 CACYBP CAD CALR CAMK2D CAND1 CANX CAP1 CAP2 CAPG CAPN1 CAPN2 CAPRIN1 CAPZA2 CAPZB CARS1 CASP14 CASP3 CAST CAT CAV1 CBR1 CBS CBX3 CBX5 CCAR1 CCAR2 CCNA2 CCT2 CCT3 CCT4 CCT5 CCT6A CCT7 CCT8 CD44 CD9 CDC37 CDC42 CDK1 CDO1 CENPA CES1 CFL1 CHD4 CHORDC1 CHTOP CISD1 CKAP4 CKAP5 CKB CKMT1A CLASP1 CLIC1 CLIC4 CLTA CLTC CMAS CMPK1 CNDP2 CNOT1 CNOT12 CNP COMT COPA COPB1 COPB2 COPG1 COPG2 COPZ1 CORO1B CORO1C COTL1 COX4I1 COX5B COX7C COX8A COXFA4 CPNE3 CPT1A CPT2 CRABP2 CROCC CRYZ CS CSDE1 CSE1L CSRP1 CSTB CTNNB1 CTNND1 CTPS1 CTSD CTTN CUL3 CUL4A CUL4B CYB5R1 CYB5R3 CYBA CYP27A1 CYP4X1 CYP51A1 DARS1 DBN1 DBNL DCD DCPS DDAH1 DDAH2 DDB1 DDOST DDX1 DDX17 DDX21 DDX46 DDX5 DDX6 DHCR24 DHCR7 DHX15 DHX9 DKC1 DLAT DLD DLST DNAJA1 DNAJA2 DNMT1 DPP3 DPYSL2 DPYSL5 DSP DSTN DYNC1H1 DYNC1I2 DYNLL1 DYNLL2 EBP ECH1 ECHDC1 ECHS1 EEF1B2 EEF1D EEF1E1 EEF1G EEF2 EFTUD2 EGFR EHD1 EIF2A EIF2AK2 EIF2S1 EIF3A EIF3B EIF3E EIF3F EIF3G EIF3H EIF3I EIF3L EIF3M EIF4A1 EIF4A2 EIF4A3 EIF4G1 EIF4G2 EIF4H EIF5 EIF5A EIF5B EIF6 ELAVL1 ELOC EMD EML2 EML4 ENAH ENO1 EPHX1 EPPK1 EPRS1 ERGIC1 ERH ERLIN2 ERMP1 ERP29 ERP44 ESD ESYT2 ETF1 ETFA ETFB ETHE1 EWSR1 EZR FAH FARSB FASN FBL FDFT1 FDPS FEN1 FH FHL2 FKBP2 FKBP4 FKBP8 FLII FLNA FLNB FMR1 FUBP1 FXYD3 G3BP1 G6PD GALE GANAB GAPDH GART GATD3 GCDH GCN1 GDI2 GFM1 GFPT1 GGCT GLO1 GLRX3 GLS GLUD1 GMDS GMPPA GMPS GNE GNG12 GOLPH3 GOT1 GOT2 GPD1L GPD2 GPI GRHPR GSR GTF2I H1-2 H1-4 H1-5 H3-3A H4C1 HACD2 HADHA HADHB HCFC1 HDAC2 HDGF HDLBP HIBCH HINT1 HK1 HLA-A HLCS HM13 HMGB2 HMGB3 HNMT HNRNPA0 HNRNPA2B1 HNRNPA3 HNRNPAB HNRNPD HNRNPDL HNRNPF HNRNPH1 HNRNPH3 HNRNPK HNRNPL HNRNPM HNRNPR HNRNPU HNRNPUL1 HNRNPUL2 HP1BP3 HSD17B10 HSD17B12 HSD17B4 HSP90AA1 HSP90AB1 HSP90B1 HSPA4 HSPA5 HSPA8 HSPA9 HSPB1 HSPBP1 HSPD1 HSPE1 HSPH1 HUWE1 HYOU1 IARS1 IARS2 IDH1 IDH2 IER3IP1 ILF2 ILF3 IMMT IMPA2 IMPDH2 IPO5 IPO9 IQGAP1 IQGAP2 IRAK3 JUP KARS1 KATNAL2 KHDRBS1 KHSRP KIF5B KPNB1 KRT18 KYAT3 KYNU LAMP1 LANCL2 LAP3 LARP1 LARS1 LASP1 LBR LDHA LDHB LGALS3 LMAN2 LMNA LMNB1 LPCAT1 LRBA LRPPRC LRRC47 LRRC59 LSS LTA4H LUC7L3 LYPLA2 LYZ MACROH2A1 MACROH2A2 MAGED2 MAP4 MAPK1 MAPK3 MAPRE1 MARCKS MARK2 MAT2A MAT2B MATR3 MCCC1 MCM2 MCM3 MCM4 MCM5 MCM6 MCM7 MDH1 MDH2 ME1 METAP1 METAP2 MGST2 MPC2 MRC1 MRI1 MRPL20 MRPL3 MRPS34 MSH2 MSH6 MSN MTA2 MTCH2 MTHFD1 MTHFD1L MTPN MVD MYH14 MYH9 MYO1B MYO6 MYOF NAA50 NACA NAE1 NAMPT NANS NAP1L1 NAPA NAPG NARS1 NASP NAT10 NCAPG NCKAP1 NDUFA9 NDUFB4 NDUFS1 NHERF1 NHP2 NIPSNAP1 NIPSNAP2 NIT2 NLN NME1 NME2 NNMT NNT NONO NOP56 NOP58 NPM1 NRDC NSDHL NSUN2 NT5DC1 NUCLEOLIN NUDC NUDT5 NUMA1 NUP93 NUTF2 OAT OCIAD2 OGDH OLA1 OSBP OTUB1 P4HB PA2G4 PABPC1 PABPC4 PACSIN2 PADI2 PAFAH1B1 PAFAH1B3 PAICS PAIP1 PAK1IP1 PAPSS1 PAPSS2 PARK7 PARP1 PARP2 PC PCBP2 PCCA PCK2 PCMT1 PCNA PCYOX1 PDCD6IP PDHA1 PDHB PDIA3 PDIA4 PDIA6 PDLIM5 PDS5A PDS5B PDXK PEBP1 PEPD PFKL PFKP PFN1 PGD PGK1 PGLS PGM1 PGM2 PGRMC1 PGRMC2 PHB1 PHF6 PHGDH PHPT1 PITRM1 PKM PKP3 PLAA PLAU PLEC PLIN3 PLP2 PLRG1 PLS3 PMPCA PNP PNPT1 POR PPA1 PPAN PPIA PPIB PPIG PPIL1 PPM1G PPME1 PPP1CA PPP1CB PPP2R1A PPP3CA PRDX1 PRDX2 PRDX3 PRDX4 PRDX5 PRDX6 PREB PREP PRKAR1A PRKCSH PRKDC PRMT1 PRP4K PRPF19 PRPF38B PRPF40A PRPF8 PSAT1 PSMA1 PSMA3 PSMA4 PSMA5 PSMA6 PSMA7 PSMB1 PSMB3 PSMB5 PSMB6 PSMB7 PSMB8 PSMC2 PSMC3 PSMC4 PSMC6 PSMD1 PSMD11 PSMD12 PSMD13 PSMD14 PSMD2 PSMD3 PSMD5 PSMD6 PSMD7 PSME1 PSME2 PSMG1 PSMG2 PSPH PTBP1 PTGES PTGR1 PTGR2 PTK7 PTRHD1 PURA PYGB RAB10 RAB13 RAB1A RAB1B RAB5C RAB7A RACK1 RAE1 RALY RAN RANBP1 RANBP2 RANGAP1 RARS1 RAVER1 RBBP4 RBBP7 RBM14 RBM25 RBM39 RBM8A RCC2 RDX REEP5 RER1 REXO2 RNF213 RNH1 RNPEP RO60 RPA1 RPL10 RPL10A RPL11 RPL12 RPL13 RPL13A RPL14 RPL15 RPL17 RPL18 RPL18A RPL19 RPL21 RPL22 RPL23 RPL23A RPL24 RPL27 RPL27A RPL28 RPL29 RPL3 RPL30 RPL31 RPL32 RPL34 RPL35 RPL35A RPL36 RPL36A RPL36AL RPL37 RPL37A RPL4 RPL5 RPL6 RPL7 RPL7A RPL8 RPL9 RPLP2 RPN1 RPN2 RPS10 RPS11 RPS12 RPS13 RPS14 RPS15A RPS16 RPS17 RPS18 RPS19 RPS2 RPS20 RPS21 RPS23 RPS25 RPS27 RPS27L RPS28 RPS29 RPS3 RPS3A RPS5 RPS6 RPS6KA1 RPS7 RPS8 RPS9 RPSA RRBP1 RRM1 RRM2 RRP1 RSL1D1 RSRC1 RSRC2 RTCB RTN1 RTN3 RTN4 RTRAF RUVBL1 RUVBL2 S100A10 S100A11 S100A14 S100A16 S100A4 S100A6 S100A7 S100A8 S100A9 SACM1L SAE1 SAFB SAMM50 SAP18 SAR1A SAR1B SCAF1 SCAMP2 SCCPDH SCP2 SDHA SDHB SEC22B SEC23B SEC24C SEC31A SEC63 SELENBP1 SERBP1 SERPINH1 SF1 SF3A3 SF3B1 SF3B2 SF3B3 SFN SFPQ SFXN1 SH3GLB1 SHMT2 SKIC2 SLC12A2 SLC16A2 SLC1A5 SLC25A1 SLC25A11 SLC25A13 SLC25A24 SLC25A3 SLC25A4 SLC25A5 SLC25A6 SLC2A1 SLC39A7 SLC3A2 SLC44A2 SLIRP SLTM SMCHD1 SMS SMU1 SND1 SNRNP200 SNRNP40 SNRNP70 SNRPC SNRPD2 SNRPD3 SNU13 SOD2 SON SPCS2 SPTAN1 SPTBN1 SPTBN2 SQOR SRI SRP14 SRP68 SRP72 SRPRA SRPRB SRRM1 SRRM2 SRRT SRSF1 SRSF11 SRSF3 SRSF4 SRSF5 SRSF7 SSB SSR4 SSRP1 STARD10 STAT1 STAT3 STEAP3 STIP1 STMN1 STMN2 STRAP STT3A SUMO1 SUMO2 SUPT16H SURF4 SUSD2 SYNCRIP SYNE2 TAF15 TAGLN2 TALDO1 TARDBP TARS1 TBCA TBCB TCP1 TECR TFG TFRC THOC5 THRAP3 TIPRL TKT TLN1 TLN2 TM4SF1 TM9SF1 TM9SF4 TMCO1 TMED10 TMED2 TMED7 TMED9 TMEM109 TMEM33 TMPO TMX2 TNPO1 TOMM20 TOMM22 TOMM40 TOP1 TOP2A TP53 TPI1 TPP2 TPT1 TRAM1 TRAP1 TRIM25 TRIM28 TRIM29 TRIP13 TRMT1 TSPO TST TSTD1 TTLL12 TUBB3 TUBB6 TUFM TXLNA TXN TXNDC17 TXNDC5 TXNL1 TXNRD1 U2AF1 U2SURP UBA1 UBA2 UBA6 UBE2L3 UBE2M UBR4 UFC1 UGP2 UPF1 UPF3B UQCRC1 UQCRQ USO1 USP14 USP5 VAPA VARS1 VASP VCL VCP VDAC1 VDAC2 VDAC3 VPS26A VPS29 VPS35 WARS1 WARS2 WDR1 WDR46 XPO1 XPO5 XRCC5 XRCC6 XRN2 YARS1 YBX1 YIPF5 YKT6 YWHAB YWHAE YWHAG YWHAH YWHAQ YWHAZ ZC3H15 ZC3HAV1 ZMPSTE24 ZNF215

Column: cb9b00963_si_003.xlsx-Figure_S5E-G_all_values-Unnamed_0; cb9b00963_si_003.xlsx-Figure_S5E_t-test_volcano-Unnamed_0; cb9b00963_si_003.xlsx-Figure_S5F_t-test_volcano-Unnamed_0; cb9b00963_si_003.xlsx-Figure_S5G_t-test_volcano-Unnamed_0
Caption: cb9b00963_si_003.xlsx
Genes (553): AARS1 ABCD3 ABCF1 ACACA ACADM ACADVL ACAT1 ACAT2 ACLY ACOX1 ACSL3 ACTN1 ACTN4 ACTR2 ADH5 ADK AHCY AHNAK AIFM1 AIMP1 AKAP7 AKR1B10 ALDH18A1 ALDH1A1 ALDH1A3 ALDH2 ALDH3A2 ALDH7A1 ALDH9A1 ALDOA ANXA1 ANXA3 ANXA5 ANXA8L1 AP1G1 APEX1 API5 APIP ARCN1 ARF4 ARHGDIA ARPC2 ASNS ASS1 ATIC ATL3 ATP1A1 ATP2A2 ATP5F1A ATP5F1C ATP5MK ATP5PD ATP5PO ATP6V1A ATP6V1E1 ATRX AZGP1 B2M BCAP31 BCKDHA BLVRA BLVRB BOLA2 BPNT1 BRF1 BZW1 BZW2 C11orf98 CALR CAND1 CANX CAP1 CAPN1 CAPNS1 CAPRIN1 CAPZA1 CAPZB CARS1 CASP14 CAT CAVIN1 CBX3 CCAR2 CCDC6 CCT2 CCT3 CCT4 CCT5 CCT6A CCT7 CCT8 CD44 CDC37 CDC42 CDH1 CES1 CFL1 CKAP4 CKMT1A CLIC1 CLTA CLTC CNDP2 COPA COPB1 COPB2 COPG1 CORO1B COTL1 COX7C COXFA4 CPT2 CS CSE1L CSTB CTSD CTTN CYB5R3 CYP1B1 CYP4X1 CYP51A1 CYRIB DARS1 DBI DCD DDB1 DDX1 DDX17 DDX21 DDX46 DHCR24 DHCR7 DHX15 DHX9 DNAJA2 DNM2 DPP3 DSP DSTN DYNC1H1 DYNC1I2 ECH1 ECHS1 ECI1 EEF1B2 EEF1E1 EEF1G EEF2 EGFR EIF3B EIF3I EIF3L EIF4A1 EIF4A3 EIF4G1 EIF5 ELAVL1 ELOC EMD ENO1 EPHX1 EPRS1 ERP29 ESD EWSR1 FASN FAU FBL FDFT1 FDPS FH FKBP4 FLNA G6PD GANAB GAPDH GATD3 GCLC GDI2 GFPT1 GGCT GLRX3 GLUD1 GMPS GNL2 GOT2 GPI GPR107 GSR GSTO1 H1-2 H1-4 H1-5 H2BW2 H4C1 HACD2 HADH HADHA HADHB HDAC2 HDGF HDLBP HIBCH HK1 HLA-A HMCN1 HMGB2 HNRNPA0 HNRNPA2B1 HNRNPA3 HNRNPAB HNRNPD HNRNPDL HNRNPF HNRNPH3 HNRNPK HNRNPL HNRNPM HNRNPR HNRNPU HNRNPUL1 HNRNPUL2 HSD17B10 HSD17B2 HSD17B4 HSP90AA1 HSP90AB1 HSP90B1 HSPA4 HSPA5 HSPA8 HSPA9 HSPB1 HSPD1 HYOU1 IARS1 IARS2 IDH1 IDH2 ILF2 ILF3 IMMT IMPDH2 IPO5 IPO9 IQGAP1 IRF2BP1 JUP KARS1 KATNAL2 KHDRBS1 KHSRP KIF5B KRT18 KTN1 KYNU LANCL2 LAP3 LARP1 LDHA LGALS3 LMNA LMNB1 LRPPRC LSS LTA4H LUC7L3 LYRM1 MAPRE1 MATR3 MCCC1 MDH1 MDH2 MGST3 MLEC MRPL3 MSH6 MSMO1 MSN MT-CO2 MTHFD1 MYH14 MYH9 NAMPT NANS NAPG NARS1 NASP NFRKB NHERF1 NIPSNAP2 NME1 NMT1 NONO NPM1 NRDC NUCLEOLIN NUMA1 OTUB1 OXCT1 P4HB PA2G4 PABPC1 PADI2 PAICS PARK7 PARP1 PC PCBP1 PCBP2 PCCA PCK2 PCNA PCYOX1 PDCD6IP PDGFRA PDHB PDIA3 PDIA6 PEBP1 PFKL PFN1 PGD PGK1 PGLS PGM1 PGRMC1 PHB1 PHGDH PKM PLAU PLEC PLS3 PNISR PNPT1 POR PPA1 PPIA PPIB PPM1G PPP5C PRDX1 PRDX2 PRDX3 PRDX4 PRDX5 PRDX6 PREP PRKCSH PRKDC PRP4K PRPF38B PSAT1 PSMA1 PSMA3 PSMA4 PSMA5 PSMA6 PSMB1 PSMB5 PSMB7 PSMC2 PSMC6 PSMD11 PSMD2 PSMD5 PSME1 PSME2 PSPH PTBP1 PTGR2 PYGB RAB10 RAB1A RAB7A RACK1 RALY RAN RANBP1 RARS1 RBM39 RBM8A RCC2 RCN1 RETSAT RPL10 RPL10A RPL11 RPL12 RPL13 RPL13A RPL14 RPL15 RPL17 RPL18 RPL18A RPL19 RPL21 RPL22 RPL23 RPL23A RPL24 RPL27A RPL28 RPL29 RPL3 RPL30 RPL31 RPL32 RPL34 RPL35 RPL35A RPL36 RPL37 RPL4 RPL5 RPL6 RPL7 RPL7A RPL8 RPL9 RPLP1 RPN1 RPS11 RPS12 RPS14 RPS15A RPS16 RPS17 RPS2 RPS20 RPS23 RPS25 RPS28 RPS3 RPS3A RPS5 RPS6 RPS7 RPS8 RPS9 RPSA RRBP1 RSL1D1 RTCB RTN3 RTN4IP1 S100A10 S100A11 S100A14 S100A16 S100A4 S100A6 S100A8 S100A9 SCAF1 SCCPDH SCP2 SELENBP1 SERBP1 SERPINH1 SF3A2 SF3B2 SF3B3 SF3B4 SFN SFPQ SHMT2 SLC16A2 SLC25A1 SLC25A10 SLC25A3 SLC25A4 SLC25A5 SLC25A6 SLC3A2 SLC75A1 SLC7A5 SLIRP SND1 SNRNP70 SON SPTAN1 SQOR SRCAP SRP72 SRPRB SRRM2 SRRT SRSF1 SRSF11 SRSF7 SSB STIP1 STMN1 STMN2 STRAP STT3A SUGP2 SUMO2 SYNCRIP SYNGR2 TAGLN2 TALDO1 TARS1 TCP1 TECR TFRC TIPRL TKT TLN1 TM9SF2 TMED7 TMED9 TMEM205 TMEM263 TOMM22 TOP1 TPI1 TPM3 TRAM1 TSPO TUBA1C TUBB TUFM TXN UBA1 UBE2I UBE2V1 UBE2V2 UQCRC1 UQCRQ USP14 VAPA VARS1 VCL VCP VDAC1 VDAC2 WARS1 WDR1 XRCC5 XRCC6 YARS1 YBX1 YIPF5 YWHAB YWHAE YWHAH YWHAQ YWHAZ ZMPSTE24 ZNF215
